Paper: PMC10176455
Source: Rummagene, which extracts columns of genes from supplementary tables. Genes are given as human symbols even where the study used another organism, and not in the table's order.

Column: fnagi-15-1139789.nxml--Gene
Caption: Primer sequences (Sangon Biotech, Shanghai, China) for reference and candidate genes are shown in **Table 1**  Primer sequences for QRT-PCRSMARCA4ReverseSMARCB1RUNX1SRCTRIM28TXNPRPF19β-actin
Genes (7): PRPF19 TRIM28 SMARCA4 TXN SRC SMARCB1 RUNX1
